Paper: PMC13594469
Source: Rummagene, which extracts columns of genes from supplementary tables. Genes are given as human symbols even where the study used another organism, and not in the table's order.

Column: mmc1.docx-0-Gene
Genes (13): BCL2L11, VEGFD, GAPDH, SMAD7, FGF2, FOXO6, ELOVL3, IL6R, MYC, COMP, SLC33A1, TUBB4B, ABCA1

Column: mmc1.docx-1-Gene
Genes (14): NFKBIA, TUBB2A, CLDN10, EGR1, WNT7A, FZD8, ACVR2B, EGF, ERN1, ITGB6, LGR5, FZD5, ATP6V0A4, FGFR3

Column: mmc3.xlsx-OMH2_vs_OMC-gene_id
Genes (337): GGNBP2, FRMPD3, SRP9, PDLIM1, MICALL2, DACT1, PLK2, STAB2, KCNK5, MMD, ZMYM3, CA8, SKP2, ADM, SLC51B, PNPLA7, KIF13B, MTCL1, UBE2O, TRPC3, BPIFB2, SEMA5B, ARHGEF26, SOX9, NT5DC3, MCM2, TMEM106C, USP2, CLCN2, FOXO6, EVA1C, CYFIP2, ADPRHL1, FARSB, MERTK, PPM1J, SLC16A9, SIAH2, KLHL25, CKB, BCAR1, DIPK1C, TRANK1, SELENOT, RHBG, GALNT16, MGRN1, FTCD, TNFRSF10B, SHC2, ZFP36L2, FOXP1, TEC, DCAF12L2, MBLAC2, TSPAN1, TRPM1, ST8SIA1, CNGA3, DDAH1, ARHGAP25, CELSR1, TIMP3, FSHR, SLC8A1, RASSF10, CREB5, FGF2, VPS13A, RASL11A, TNFSF10, NEFL, CH25H, HPSE2, HEY1, FGF19, VMO1, CIDEA, IL13RA1, CSGALNACT2, PLEK2, SLC2A5, TPST2, CTBS, C1orf116, TLL2, PDGFRB, CYP3A4, ALK, DAB1, VAMP2, ID1, EDA2R, GNAQ, ATF3, MTMR12, TENT5B, SUCLG1, BHLHE40, MAMLD1, EPB41, COMP, EDN2, AMN1, NTN3, PFKFB3, RGP1, IER5L, NOCT, HPRT1, TXNRD3, SHF, RAPGEF3, WNK4, ADORA1, SLC48A1, TRPV2, SYBU, MACROD2, NCS1, TGIF1, RGS2, SLC10A4, LOC102724197, LRRN4, CRTAC1, HDGFL3, SCRN3, HSPA4L, MYC, PIGR, NR3C1, RASD1, TMEM132B, RHOU, ZNF750, CITED4, ULK1, ELF3, BCOR, BLOC1S6, EAF2, ENPP4, HSP90AA1, RCAN2, CORO2A, SLC7A3, INCENP, IL6R, SLC6A6, CENPC, HSPA13, KL, FADS1, CCDC60, MFSD2A, RIPK3, A2ML1, CA9, TMEM164, SIK1, SELE, TUBB4B, FAM161B, CLIP4, DNM1L, UPP2, IGFN1, SNTB2, ID3, DDR2, ID2, HES4, PNLDC1, SETD4, PLK3, INAFM2, COMT, GHITM, WNT9A, SH2D4A, SH3PXD2A, SHISA3, WNT5A, TP53INP2, INTS9, HIVEP1, TNS4, NEDD9, PACSIN3, CCNO, JDP2, SLC6A9, PALS1, CCNG2, GRB7, SLC2A1, BPIFB4, PRIMA1, CABCOCO1, GJB1, RGS10, MEIS1, CAPN13, KLF11, CEP78, KIF1A, MGLL, TAT, ABCA1, KBTBD12, SLC26A1, ADGRL3, GBA2, MXD3, AUTS2, BPIFB6, CHST15, NYAP2, PDCD4, RHOJ, CXCR4, SRD5A2, TMEM169, BTBD6, RNF152, SMAD9, ZAR1, ADA2, MEPE, DDIT4, RICTOR, SAMD11, STAC, CA6, C11orf24, GPER1, ADRA2A, CNTNAP5, ACCSL, PCDH19, GATAD1, KIF13A, LONRF3, MYOCD, UBE2QL1, VRK1, RB1, RREB1, JUN, SLCO4A1, CABLES1, LRRC31, BMF, CECR2, RGS7, TMEM140, NOS1, CAPZA1, RFX4, SUN2, ETF1, PPL, TMEM9, DNAJB9, CX3CL1, ARHGAP40, FOXP4, KIAA1755, CCDC28A, SPAM1, HINT2, TTC9, GEM, ROGDI, NALF2, FECH, TMEM45A, ID4, SH3BP4, BIRC7, P2RX7, MYO1E, TMEM200A, ZFP36L1, NPY, BTG2, SLC38A1, FST, GJB3, CA2, TPCN2, MAFF, NR0B1, ATP1B1, BASP1, CDK2AP1, NSMF, HSPB9, BAIAP2L2, TRIM24, OLFML3, SERPINB2, PLXDC1, ADORA2A, TMEM108, PTGES3, MUC13, SLITRK6, THBD, MICAL2, SLC43A2, BATF3, GDF7, PLXNA1, BCL2L11, GJC2, SLC25A37, SLC35G1, TCAP, SMAD7, KIAA0513, SNCG, ADAMDEC1, FILIP1L, CCDC47, GASK1A, TNIP3, SMYD2, SLC33A1, UTP20, ACAP3, FRMD4B, SEMA4G, APPL2, DHRS11, COL13A1

Column: mmc3.xlsx-OMH2_vs_OMC-gene_symbol
Genes (248): VPS13A, TMEM200A, RASL11A, FGF2, PALS1, SLCO4A1, KLRF1, AMN1, STAB2, TNFRSF10B, TUBB4B, ATF3, SERPINB10, ADRA2A, BHLHE40, RB1, MAFF, NOCT, GPER1, FGF19, RHBG, CEP78, RNF152, SLC35G1, CA2, DDR2, DIPK1C, GATAD1, ALK, ARHGEF16, GEM, TUBA1C, FOXP1, HEY1, SMYD2, ACCS, SLC25A37, KIF13B, WNT9A, RCAN2, TNS4, RHOJ, KLF11, ZFP36L1, FSHR, NOS1, SLC16A9, SYTL2, BLOC1S6, CCL13, RGS10, NCS1, GDF7, ENPP4, MGLL, SMAD9, FAM161B, TAT, TSPAN1, HPSE2, RASD1, ZNF750, CKB, PLXNA1, FRMPD3, RASSF10, PIGR, TMEM108, EDN2, KIF13A, CCDC60, HOXB9, MYOCD, TMEM140, CCDC28A, AUTS2, LRRN4, SNCG, SLC2A5, PCDH19, SETD4, PACSIN3, DACT1, ADM, ADORA2A, NR0B1, SEMA4G, CA6, CENPC, ATP1B1, GASK1A, SUCLG1, OLFML3, ST8SIA1, BACH2, BATF3, JUN, HSPA13, TRANK1, ADAM28, ULK1, NT5DC3, IL6R, CXCR4, CNTNAP5, ARHGAP40, KLHL25, COMP, SMN1, PTGES3, RAPGEF3, SHISA3, SHF, SLC8A1, SKP2, MEIS1, ELF3, CLIP4, ID2, HIVEP1, MYC, TMEM132B, INAFM2, TPCN2, SPAM1, GJC1, RIPK2, SH3PXD2A, ADPRHL1, HSP90AA1, SEMA5B, P2RY10, SRD5A2, GGT1, GHITM, STAC, CCNG2, EAF2, BMF, CLCN2, UTP20, SLC43A2, UBE2QL1, HDGFL3, EDA2R, PPL, PDLIM1, TEC, MICALL2, SELE, CCNO, TIMP3, DHRS11, ZMYM3, NTN3, MTMR12, NR3C1, LONRF3, TLL2, NPY, CSGALNACT2, PLK3, ETF1, HES1, HINT1, HPRT1, ABCA1, KBTBD12, KL, NEDD9, SOX9, LRRC31, KIAA0513, RGP1, RICTOR, KCNK5, CHST15, USP2, TP53INP2, DCAF12, C11orf24, TPST2, RHOU, GGNBP2, TMEM9, SLITRK6, SLC2A1, FOXP4, EVA1C, C1orf116, RGS2, ACAP3, MFSD2A, INCENP, WNT5A, FST, MBLAC2, ADORA1, MTCL1, GJA3, THBD, CAPZA1, HSPA4L, DNM1L, SELENOT, SLC48A1, RREB1, ROGDI, SIAH2, PDGFRB, CCDC47, TNIP3, FECH, SCRN3, MAMLD1, NEFL, MUC2, TNFSF10, TCAP, BASP1, SLC33A1, MEGF6, PDCD4, FTCD, MGRN1, CECR2, MICAL2, JDP2, DNAJB9, TMEM106C, SLC6A6, DAB1, TRPC3, TMEM164, NYAP2, SLC38A1, SIK2, APPL2, CORO2A, DDIT4, ZFP36L2, FRMD4B, CDK2AP1, KIAA1755, VMO1, MYO1E, CABLES1, INTS9

Column: mmc3.xlsx-OIH2_vs_OIC-gene_id
Genes (236): SLC6A4, CEBPD, MACC1, FIRRM, AMER2, TMEM140, CHAC1, SPOCK1, CORO2A, NEDD9, FKBP5, SLC37A1, ARTN, TMEM213, ACSM5, FRMD4B, PELI2, H6PD, EEPD1, TUBB2B, SLC43A2, PIP5K1B, SYT13, KLHL17, CLDN10, SEBOX, RASGRF2, DDAH1, CTSG, ROGDI, FILIP1L, NGF, PTK6, CACNA1G, ARHGAP25, GCH1, SUSD3, USP35, DGKD, CSRP2, PIK3AP1, CSRNP1, PTPN12, FAM184A, ONECUT2, BATF3, FAIM2, PDCD4, DGAT2, MFSD2A, MICALL2, HEXD, ADCY8, GJB3, SAMD11, SEC23B, TMEM45B, GRIK4, RASGRF1, TMEM45A, SPAM1, NR4A2, GBA2, SEMA3C, NSMF, BMP8A, MGLL, BASP1, SIK1, HOXA10, YJEFN3, SOWAHC, PMFBP1, ZNF395, PTPRN2, INAVA, NOX1, DOK7, TLL2, FRMPD4, ABHD12, TULP1, GPRIN2, RBFOX3, SLC7A3, PLEKHS1, PACSIN1, TERB1, CLDN2, RANBP3L, DDIT4, ITGB6, DIPK1C, TRPM1, CABCOCO1, FZD4, GPR157, LGR5, DHCR24, HBP1, CCDC82, CCDC28A, SELE, FNIP2, ZFAND5, TCP11X2, PHLDA2, BCL2L11, IGLL1, EVA1C, TIPARP, MKNK2, B3GALT2, NHLRC4, FGFR3, PRPS2, EGF, MGAT3, SH2D4A, NRG1, FRMD1, ADORA1, HKDC1, CDC20B, TPH2, TNFSF10, BCAT1, ADAMTS1, TCIM, RGS2, ACSBG1, RAPGEF2, ARG2, HTR3A, CCDC169, POSTN, ACKR4, PIM3, LPAR3, TBC1D8, STEAP3, EDAR, PCMTD1, ZSWIM6, INSM2, SLC7A5, DIO2, ANKRD55, CSGALNACT1, CABLES1, SKP2, HOXA11, PER2, TIMP4, GCNT7, CDHR1, GABRA3, COQ8A, FST, SERTM2, KRT5, WNT7A, SHISAL2A, RIPK3, CLSTN3, FZD8, PDZD2, AICDA, VAV2, SLC7A11, RAPGEF5, KIAA0040, HNMT, PTX3, TUBB2A, RAD54B, NYAP2, BDNF, CNDP2, PGAP1, B3GNT7, NFKBIA, TRABD2B, FZD5, RASSF10, OSGIN1, GLIS3, MMP1, CCNO, MPND, CORO2B, HEBP2, ETV5, STAC, CAPN6, TMEM169, SLC26A2, RBM24, RNF150, EXOC3L1, MYLK3, RHOB, ARHGEF26, MUC13, C2CD4C, KIAA0513, AKAP7, PFKFB2, BAMBI, C2CD4A, ATP2A3, ELOVL5, LMBR1L, PIK3IP1, GAREM1, PARM1, RHOU, NPY, GPM6B, NPR2, SPTLC3, WSCD1, CH25H, AMN1, TNFRSF11B, PCDH8, VAT1L, TLE1, PCDH17, KRT24, RESF1, NT5DC3, SPP1, CA10, CTSC, CISH

Column: mmc3.xlsx-OIH2_vs_OIC-gene_symbol
Genes (173): EGF, TLE1, KRT19, SPOCK1, GPM6B, PHLDA2, PIK3AP1, EEPD1, TMEM213, CTSC, KIAA0513, SLC7A5, SPP1, RAPGEF2, RHOU, AMER2, AICDA, WSCD1, CSRP2, DGKD, GRHPR, CDC20, NOX1, PELI2, ITGB6, DHCR24, H6PD, HEBP2, FNIP2, MYLK3, SHISAL2A, NRG1, CCDC82, STAC, WNT7A, SLC37A1, CHAC1, EDAR, TIMP4, ACSM3, FAIM2, MGLL, BAMBI, RAD54B, SERTM2, SIK2, PARM1, HTR3A, SYT13, FRMD4B, CORO2A, FRMD6, CCDC28A, RIPK2, PIP5K1B, ADCY8, USP35, DDIT4, MACC1, SOWAHC, SPAG4, ARHGEF16, NT5DC3, ALS2CL, TCP11L2, PCDH8, FAM184A, ANKRD55, DGAT2, ADAM32, GAREM1, CDHR1, TLL2, FGFR3, TNFRSF11B, BDNF, RASSF10, GCNT7, FKBP5, CSGALNACT1, TBC1D8, KIAA0040, CISH, GRIK4, FST, NR4A2, CCNO, CLDN10, CSRNP1, BASP1, GJA3, PTPN12, ONECUT2, KRT6A, RASGRF2, ATP2A3, FIRRM, A2M, MGAT3, ABHD12, SLC26A2, CORO2B, VAT1L, PER2, PIM3, NYAP2, CABLES1, BATF3, LPAR3, ENC1, FZD4, B3GNT7, PCDH17, SEMA3C, PLA2G4E, DEPTOR, RNF150, NEDD9, AKAP7, SPAM1, FRMPD4, CA10, SKP2, ADORA1, B3GALT2, NPY, NGF, PRPS2, HBP1, SPTLC3, KLHL17, SLC43A2, CNDP2, HOXA11, DIPK1C, BMP8B, RHOB, DIO2, PIK3IP1, EVA1C, ROGDI, PTPRN2, SLC6A4, SEC23A, RASGRF1, SELE, GCH1, GLIS3, TPH2, PDCD4, ARTN, TERB1, AMN1, HKDC1, TNFSF10, RGS2, ZFAND5, ZSWIM6, TMEM140, ARG2, MFSD2A, RBM24, NFKBIA, PFKFB2, ACSBG1, RESF1, MMP1, COQ8A, PCMTD1, CLDN2, BCAT1, PDZD2, MICALL2

Column: mmc3.xlsx-OUH2_vs_OUC-gene_id
Genes (229): DDX11, KCNH1, A2ML1, LMO4, PRDM8, STX11, SYTL5, SIK1, GRIN2A, PLD5, BARX2, SLC25A24, TMC3, TMEM140, SLC34A2, FN1, TRARG1, EGR4, P2RY2, GCNT7, MET, SLC16A6, CA10, INAVA, NAT10, CORO2B, AICDA, RANBP3L, TRIM24, SLC6A13, GPAM, ROBO2, SRL, CRLF1, TMEM200A, ZNRF3, SKP2, GDPD2, PLXND1, NRARP, POMC, LMCD1, ZC3HAV1, SLC9A9, SLC13A5, FSBP, CHST4, VEGFD, SPINT1, EPHA7, MOBP, KLHL14, NEDD9, CRACR2A, CKMT1B, AMN1, CLDN2, HTR1B, THSD7B, AMOTL2, YPEL4, ATP6V0A4, MSLN, HMCN1, ACVR2B, BATF3, LIMD2, MYC, KRT18, CCDC166, TTPA, CDKN3, ONECUT2, NSMF, KERA, GJB1, RNF144B, NGF, SLC38A2, C1orf198, POU2AF1, NPPC, KCNJ11, PLPPR4, SH3RF2, CLDN8, PNPLA2, CCN1, PI3, KCNU1, CDC20B, GPR39, FHAD1, FKBP5, SLC6A14, HEXD, PUM2, MCF2, SEBOX, OPN4, TPST2, CHAC1, C15orf62, IL6R, SLC12A2, RESF1, RCAN1, FECH, FOCAD, PDE9A, TULP1, ARHGEF26, CYP26A1, DUSP6, IGLL1, B3GALT2, ERN1, EGR1, DCAF12L2, CD83, LDLRAD1, COL7A1, SPAM1, NRIP2, CISH, RAD54B, SLBP, CNTF, PER2, ELOVL3, DRD4, PTGES, B3GNT5, GPR156, TIPARP, RFTN2, CCDC34, DENND4C, BCAT1, SLC26A9, ANTXR1, FIBIN, NPTX1, SEMA3G, ETFBKMT, TMEM278, GAREM1, INSM2, MMEL1, BHLHA15, SLC26A5, TMEM45B, LONRF3, PIP5K1B, CCL20, DGKD, DOCK4, GASK1A, ARHGAP25, KCNMB4, LRRN1, OPRM1, STARD8, LRRC3C, DPEP2, JCHAIN, FUT9, KLB, DIO3, SFTPA2, DOCK10, ADORA1, WIPF3, C8A, IER5L, SLA2, TMEM213, NPY5R, PLTP, LATS2, WNT4, ACSM5, TNFSF13B, TNFRSF11B, STC2, ANO3, ST3GAL5, SYN3, ROGDI, NDNF, HNF4A, NYAP2, LCT, NFKBIA, RB1, ARHGEF3, NT5DC3, DDIT4, MTMR12, BLACAT1, FOXI3, PID1, CREB5, CSPG5, OSGIN1, PRKAR2A, TFF3, AMER2, BCAS1, FRMPD4, STAC, TP63, MLLT3, NKX6-3, LRRC31, ADAMTS9, FGFRL1, ZFP36L2, LRP8, GMNN, ADAMTS1, RRM2, PIWIL1, KCTD1, AKR1D1, MEX3A, RHOB, CSRNP1, CWH43

Column: mmc3.xlsx-OUH2_vs_OUC-gene_symbol
Genes (171): STARD8, DCAF12, HMCN1, ELOVL6, NGF, C8A, RCAN1, RAD54B, GPR156, GAREM1, ATP6V1A, KLB, KCNH1, NPY5R, RB1, CCDC166, CSRNP1, LRRC3B, ERN1, ONECUT2, LRRC31, DOCK10, TNFSF13B, TMEM213, MMEL1, SLC34A2, CYP2C9, TMEM200A, GPR39, NPTX1, CDC20, KERA, KCNU1, GPAM, LATS2, NEDD9, NYAP2, EPHA7, PER2, MET, ACVR2B, ACSM3, CDKN3, DUSP6, KRT18, DDIT4, SLC16A7, PIP5K1B, CD83, FGFRL1, LMCD1, CCDC34, CYP26A1, SLC12A2, PLXND1, KCNMB4, SLC38A2, KCTD1, PIWIL1, SRL, BATF3, WIPF3, CXCL8, SYN3, PDE9A, CRLF1, ZC3HAV1, SLC26A9, ADAMTS9, B3GALT2, CLDN8, SPAM1, ZFP36L2, CWH43, GASK1A, RESF1, AKR1D1, B3GNT5, LCT, MYC, RFTN2, SH3RF2, CLDN2, TNFRSF11B, AMN1, PLTP, TFF2, GJA3, PLD5, BHLHA15, ANTXR1, SLC9A9, AICDA, NT5DC3, STC2, BCAT1, CHST4, NRARP, OPRM1, LDLRAD1, ROGDI, FIBIN, DRD4, GCNT7, FECH, SLC6A13, FKBP5, SEMA3G, LMO4, ZNRF3, PID1, MTMR12, BCAS1, SLC13A5, FSBP, NFKBIA, CORO2B, POU2AF1, HTR1B, SFTPA1, MEX3A, ANO3, STAC, LONRF3, SIK2, IL6R, PLPPR4, PUM2, CSPG5, ST3GAL5, SLC16A6, WNT4, CHAC1, ADORA1, FRMPD4, THSD7B, FHAD1, RNF144B, DIO3, FN1, CCL20, CISH, C15orf62, RRM2, CXCL1, BACH2, MLLT3, KLHL14, NDNF, AMER2, TECR, PRKAR2A, DGKD, CNTF, CA10, MROH6, SKP2, CCN1, PTGES, LRP8, ATP6V0A4, TMEM140, AMOTL2, RHOB, TLCD5, LRRN1, TPST2, ETFBKMT, A2M, FOCAD, ARHGEF16

Column: mmc4.xlsx-Magnum_Down_KEGG-geneID
Genes (35): LOC102724197, ARHGEF26, CYP3A4, GBA2, SELE, ABCA1, NPY, PIGR, TXNRD3, IL6R, HSP90AA1, HPRT1, RB1, KL, FECH, PLK3, MCM2, FGF19, SMYD2, SUCLG1, MGRN1, SRP9, ATP1B1, GNAQ, CDK2AP1, UPP2, CAPZA1, ST8SIA1, SPAM1, DDIT4, CH25H, FARSB, TAT, FST, ETF1

Column: mmc4.xlsx-Isthmus_Down_KEGG-geneID
Genes (28): GBA2, AICDA, CSGALNACT1, CSRP2, SLC7A11, MGAT3, PRPS2, SPP1, PIP5K1B, HEXD, NRG1, B3GALT2, CH25H, SKP2, SELE, ARHGEF26, ADCY8, DDIT4, CHAC1, NFKBIA, ARG2, SPAM1, DHCR24, FST, RAPGEF2, ACSM5, CNDP2, TLE1

Column: mmc4.xlsx-Uterus_Up_KEGG-geneID
Genes (15): LCT, NAT10, CKMT1B, P2RY2, ANTXR1, PTGES, WNT4, ST3GAL5, MYC, B3GNT5, C8A, VEGFD, RAD54B, CREB5, EGR1
